Source: Rummagene, which extracts columns of genes from supplementary tables. Genes are given as human symbols even where the study used another organism, and not in the table's order.

Genes (11): AQP5, AQP1, AQP10, AQP7, AQP8, AQP2, AQP11, AQP6, AQP9, AQP3, AQP4
Column: cells-10-00832.nxml--Aquaporin_Isoforms
Caption: molecular and pharmacological methods [5,6,7]. To date, eleven AQPs were found in the uterus (**Table 1**)  Expression of aquaporin isoforms in uterus tissuesAQP1QueenMouseRatAQP2HumanAQP3AQP4AQP5AQP6AQP7AQP8AQP9AQP10AQP11

Paper: PMC8067835
